Paper: PMC7210675
Source: Rummagene, which extracts columns of genes from supplementary tables. Genes are given as human symbols even where the study used another organism, and not in the table's order.

Column: 12929_2020_655_MOESM3_ESM.docx-0-Table_s3_Primers_used_in_this_paper
Caption: City, CA, USA. The specific primers used in this paper were listed in Table S**3**  Additional file 3 Table S3. Primers used in this paper
Genes (11): YTHDF2, DTX1, GAPDH, IGF2BP1, METTL3, NOTCH1, IGF2BP2, DTX3L, TGFBR3, HEY2, IGF2BP3
